Paper: PMC11733670
Source: Rummagene, which extracts columns of genes from supplementary tables. Genes are given as human symbols even where the study used another organism, and not in the table's order.

Column: DME-42-e15447.nxml-TABLE_3-Gene; DME-42-e15447-s002.xlsx-Table_3-Gene
Genes (8): TXNIP, VPS52, ZSCAN26, AK3, IFI16, TSHR, TMOD1, FKBP5

Column: DME-42-e15447.nxml-TABLE_5-Gene; DME-42-e15447-s002.xlsx-Table_5-Gene
Genes (5): GPX3, MSRA, CRYAB, MSRB1, NOX4
